Paper: PMC8096575
Gene lists read by software from the paper's tables and supplementary files (Rummagene). Names were converted to human gene symbols, whatever the organism studied; row order is not kept.

Column: JO2021-8819702.nxml--Immunooncology_targets_and_controls
Caption: FOCP3, CD44, and STAT3 protein expression in methylated versus unmethylated GBM tumour core (see **Table 2**)  p values for MGMT comparison in tumour core (column 2) and margin (column 3) and for comparing core against margin in methylated (column 4) and in unmethylated (column 5)Methylated versus unmethylatedCD4CD14CD68CD8AB7-H3PD-L1CD19FOXP3CD44STAT3 (phospho Y705)CD45Pan CytokeratinMS4A1/CD20CD45ROS6PD1CD3Beta-2 microglobulinVISTABcl2GZMBPTENBeta-cateninCD56Ki-67STAT3AKTP-Akt
Genes (16): CD4, FOXP3, CD44, PTPRC, STAT3, CD276, VSIR, AKT1, CD68, PTEN, GZMB, CD274, CD8A, CD19, CD14, NCAM1
